Gene lists read by software from the paper's tables and supplementary files (Rummagene). Names were converted to human gene symbols, whatever the organism studied; row order is not kept.

Genes (16): HSPB1, PATL2, BDNF, NLRP5, TUBB8, EDN1, REC114, TBPL2, CDC23, CDC20, LHX8, RAC1, TRIP13, ZP1, PANX1, PABPC1L
Column: ijms-25-13002.nxml-Table_1-GENE

Paper: PMC11640808
